Paper: PMC7063035
Source: Rummagene, which extracts columns of genes from supplementary tables. Genes are given as human symbols even where the study used another organism, and not in the table's order.

Column: 41598_2020_Article_61779.nxml--Gene
Caption: for the listed mutations are incorrect. The correct Table 3 appears below as Table **1**  List of rare mutations in genes of the “GABA system” that has been found in a homozygous state among cases or controlsADCY3GABRPADCY8HSPA8CNTNAP4HAP1
Genes (6): ADCY3, ADCY8, CNTNAP4, GABRP, HAP1, HSPA8
